Paper: PMC11031597
Gene lists read by software from the paper's tables and supplementary files (Rummagene). Names were converted to human gene symbols, whatever the organism studied; row order is not kept.

Column: 41598_2024_59671_MOESM1_ESM.pdf-0-SFN
Genes (27): CDK6, GADD45B, E2F2, SMC3, MCM7, WEE1, PTTG1, CCNE2, RAD21, ANAPC13, BUB1, ORC1, CCND3, CDC20, ORC3, RBL1, CDC25B, CCNE1, MCM6, CDKN1B, ZBTB17, TGFB1, ESPL1, SMAD3, TTK, CDKN1A, EP300
